Gene lists read by software from the paper's tables and supplementary files (Rummagene). Names were converted to human gene symbols, whatever the organism studied; row order is not kept.

Genes (17): ACVR1, CCL19, CRP, CSF3, CST3, CXCL10, CXCL8, GDF15, HGF, IGF1, IGFBP2, IGFBP3, MMP2, PLAUR, SPP1, TNFRSF1A, TNFRSF1B
Column: v1.xml-TABLE_3-Gene_name

Paper: PMC13188053
